Paper: PMC4516542
Gene lists read by software from the paper's tables and supplementary files (Rummagene). Names were converted to human gene symbols, whatever the organism studied; row order is not kept.

Column: jcmm0013-3951.nxml--Unnamed_0
Genes (6): CRP IL1B IL6 LEP ROS1 SOD1
